Paper: PMC11761328
Gene lists read by software from the paper's tables and supplementary files (Rummagene). Names were converted to human gene symbols, whatever the organism studied; row order is not kept.

Column: main.nxml-Table_1-Protein_Name
Genes (10): BCL2, CDKN2A, EGFR, EZH2, IRF4, MSH2, PTGS2, TP53, TP63, VDR

Column: mmc1.xlsx-TFs-Genes-Label
Genes (195): AATF, ABL1, APC, AR, ATF1, ATF2, ATF3, ATF4, ATF5, ATM, BACH2, BCL2, BCL3, BCL6, BDP1, BRCA1, CDKN2A, CDKN2B, CDX1, CDX2, CEBPA, CEBPB, CEBPD, CEBPE, CIITA, CREB1, CREBBP, CTNNB1, CTNNBIP1, DDB1, DDB2, DEK, DNMT1, DNMT3A, DR1, E2F1, EAPP, EGFR, EGR1, EGR2, ELF3, ELF4, ELK1, ENO1, EP300, EPAS1, ERCC2, ESR1, ETS1, ETS2, ETV4, ETV5, EZH2, FOS, FOSL1, FOXA1, FOXM1, FOXO3, FOXP3, GLI1, GLI2, HDAC1, HDAC2, HDAC3, HDAC4, HDAC9, HIF1A, HIPK2, HMGA1, HOXA1, HOXA10, HOXB7, HTATIP2, IFI16, IKBKB, ING1, ING2, ING4, IRF1, IRF4, JUN, JUNB, JUND, KLF10, KLF4, KLF5, KLF6, KLF8, KRT17, LRRFIP1, MAL, MAZ, MBD2, MDM4, MED1, MMP14, MMP2, MMP9, MSC, MSH2, MSX2, MTA1, MYB, MYC, MYCN, MZF1, NCOA3, NF1, NFATC2, NFIL3, NFKB1, NFKBIA, NR0B2, NR1I2, NR3C1, NR3C2, NR4A1, NUPR1, PARP1, PAWR, PAX2, PAX5, PAX6, PAX8, PER1, PGR, PIAS4, PML, POLR1H, POU1F1, PPARA, PPARG, PTGS2, RB1CC1, RELA, RUNX2, RUNX3, RUVBL1, SATB1, SATB2, SETBP1, SIM2, SIRT1, SMAD2, SMAD3, SMAD4, SMAD7, SMARCA1, SMARCA4, SMARCB1, SNAI1, SNAI2, SNW1, SOX6, SP1, SP2, SP3, SPDEF, SRF, SSX2, STAT1, STAT2, STAT3, STAT5A, STAT6, TBP, TBX2, TBX3, TBX5, TCF4, TCF7L2, TFAP2A, TFAP2C, TFDP1, TIMP3, TP53, TP63, TP73, TSG101, TWIST1, TWIST2, USF1, USF2, VDR, VHL, WT1, YBX1, YEATS4, YY1, ZBTB16, ZBTB17, ZBTB2, ZBTB7A, ZNF148, ZNF224

Column: mmc1.xlsx-TFs-miRNA-Label
Genes (1256): AAR2, ABCB1, ABCB4, ABCC1, ABCC2, ABCC3, ABCC4, ABCF3, ABL1, ACACA, ACAT2, ACTA1, ACTL6B, ACVR1, ADAT3, ADCY2, ADGRB1, ADGRB2, ADPRS, AEN, AFP, AHNAK, AHR, AIDA, AIFM2, AJUBA, AKT1, AKT1S1, ALDH1A3, ALDH6A1, ALMS1, ALX4, AMER1, AMH, AMIGO1, ANAPC11, ANAPC2, ANGPT2, ANKRD2, ANKRD65, ANTKMT, ANTXR1, ANXA3, AP1G2, APAF1, APCS, APEX1, APOA5, APOM, AQP1, AR, ARFGAP2, ARHGAP10, ARHGAP22, ARID1A, ARID3A, ARIH2, ARL3, ARL5B, ARL6IP4, ARL8A, ARNT, ART1, ARTN, ASIC4, ATAD2B, ATF1, ATF2, ATF3, ATF4, ATM, ATP1A1, ATP2A3, ATR, ATRX, ATXN7L3, AURKA, AXIN2, B3GALT2, BACH1, BACH2, BAG1, BAIAP2L2, BAK1, BANP, BARD1, BARHL1, BAX, BAZ1B, BBC3, BCKDK, BCL2, BCL2L1, BCL3, BCL6, BCL7C, BCLAF1, BCR, BDKRB1, BFSP2, BHLHA15, BIRC2, BIRC3, BIRC5, BIRC6, BIRC7, BLM, BMPR2, BNC1, BPIFB1, BPTF, BRCA1, BRCA2, BRD7, BRF1, BRIX1, BSPH1, BTBD2, BTG1, BTG2, BTK, C15orf40, C1QC, C2, C20orf204, C3orf62, CA12, CABLES1, CABLES2, CACNB1, CACNB2, CACNG6, CAMK1, CAPN1, CARD10, CARF, CASKIN1, CASP1, CASP3, CASP8, CAV1, CBX8, CCDC102A, CCDC106, CCDC150, CCDC81, CCDC85B, CCL18, CCL4, CCNA1, CCNA2, CCNB1, CCND1, CCND3, CCNE1, CCNG1, CCNG2, CCNH, CCT5, CD2BP2, CD40LG, CD82, CDC14A, CDC14B, CDC25C, CDC42, CDC5L, CDH13, CDH23, CDK1, CDK19, CDK2, CDK5, CDK7, CDK9, CDKN1A, CDKN2A, CDKN2B, CDKN2C, CDX1, CEBPA, CEBPB, CEBPD, CEBPE, CEBPZ, CEP72, CFAP91, CFB, CFLAR, CGA, CHCHD4, CHCHD7, CHD3, CHEK1, CHEK2, CHGA, CHRNB1, CHSY1, CHUK, CIC, CITED4, CLK1, CLN5, CNOT11, CNTN4, COP1, COPS2, COPS3, COPS4, COPS5, COPS6, COPS7A, COPS8, COQ7, COQ8B, COX17, CPLX3, CR2, CREB1, CREBBP, CSAD, CSF1, CSNK1A1, CSNK1D, CSNK2A1, CSNK2B, CSTA, CTCF, CTNNB1, CTRC, CTSD, CUL9, CUTA, CUX1, CX3CL1, CXCL8, CXXC5, CYB561D2, CYB5D1, CYP8B1, DACT3, DAXX, DCLRE1B, DDB2, DDIT3, DDIT4, DDR1, DDX5, DDX60, DEDD, DENND4A, DEPP1, DGKA, DGKB, DGKD, DGKE, DGKG, DGLUCY, DHCR24, DHFR, DKK1, DLG2, DLX5, DMAP1, DMD, DMPK, DMXL2, DNAH2, DNAH5, DNAH6, DNAJA4, DNAJB5, DNAJC30, DNMT1, DNMT3A, DNMT3B, DOCK3, DPF2, DRD5, DUSP1, DUSP12, DVL2, DXO, E2F1, E2F2, E2F3, E2F4, E2F5, E2F6, E4F1, ECH1, EDA2R, EDC4, EED, EEF1A1, EEF1A2, EEF2, EFEMP1, EFEMP2, EFNB2, EGFR, EGR1, EGR2, EGR3, EHBP1L1, EHMT2, EI24, EIF2AK2, EIF2S2, ELAVL1, ELAVL3, ELF3, ELL, EP300, EPB41L3, EPC2, EPCAM, EPHA2, EPHA3, EPHA8, EPM2AIP1, EPS8, ERBB2, ERCC3, ERCC6, ERG, ERGIC1, ERH, ERI3, ESR1, ESR2, ESRRG, ETNK2, ETS1, ETS2, ETV4, ETV5, EXOSC6, EXTL2, EZH2, FAM110A, FAM13C, FAM216A, FAM43B, FAM89B, FAS, FBLN1, FBLN2, FBXL7, FBXO11, FBXO17, FDXR, FGF11, FGF21, FGFR3, FGR, FKBP3, FKBP4, FLG, FLI1, FNBP4, FOS, FOSB, FOSL1, FOXC1, FOXD1, FOXD3, FOXI1, FOXJ2, FOXL2NB, FOXO1, FOXO3, FOXO3B, FOXO4, FOXP3, FOXRED1, FRMD6, FUS, FXYD6, FXYD7, FZD10, GAB2, GABARAPL1, GABARAPL2, GABPA, GABRA1, GADD45A, GADD45B, GADD45G, GAL3ST3, GALNT4, GAMT, GAS1, GATA1, GATA2, GATA3, GCLM, GDF15, GEMIN4, GEN1, GGT1, GIT1, GJA3, GJD2, GLI1, GLI2, GLRX5, GML, GNL3, GNPAT, GOLGA4, GPCPD1, GPM6A, GPN2, GPR39, GPR88, GPRC5C, GPS1, GPS2, GRB2, GRID1, GRIN2B, GRSF1, GSK3B, GSTM4, GTF2B, GTF2H1, GTF3C1, GTPBP3, GTSE1, HABP4, HCFC1R1, HCRT, HDAC1, HDAC2, HDAC3, HEATR9, HECTD1, HERC1, HERC6, HES1, HHEX, HIC1, HIF1A, HINT2, HIPK1, HIPK2, HIPK3, HIVEP1, HLF, HMGB1, HMGB2, HMGN2, HMGN3, HMGN5, HNF4A, HNRNPAB, HNRNPH1, HNRNPUL1, HOXA13, HOXA3, HOXA5, HOXA7, HOXB1, HOXC10, HOXC4, HOXD12, HOXD13, HP, HR, HRAS, HSDL2, HSF4, HSP90AA1, HSP90AB1, HSPA1A, HSPA4, HSPA9, HSPB1, HTT, HUWE1, ICAM1, ICE1, ID4, IER3, IFI16, IGF1R, IGF2, IGFBP3, IGSF22, IK, IKBIP, IKZF3, IL11, IL15, IL15RA, IL1B, IL2, IL4, IL6, ILF3, ING1, ING4, ING5, INHA, INO80E, INSR, INSYN2A, IRF1, IRF4, IRF6, IRX1, IZUMO2, JAK2, JOSD2, JUN, JUNB, JUND, KANSL1, KAT2B, KAT5, KCNB1, KCNC3, KCNH4, KCNJ12, KCNJ14, KCNJ2, KCNJ3, KCNK2, KCNN3, KDM2A, KDM4A, KDM5A, KDM6B, KHK, KIF1C, KIF6, KIN, KLC3, KLF12, KLF4, KLF6, KLHDC2, KLHDC7B, KLHL21, KLK3, KLKB1, KPLCE, KPNA2, KPNB1, KRT14, KRT17, KRT35, KRT9, L3HYPDH, LACC1, LAMA4, LAMC2, LAMTOR2, LBX1, LGALS3, LHX1, LHX3, LIG1, LIG3, LIG4, LIN54, LITAF, LMO2, LRIG1, LRP2, LRRC14, LRRC59, LRRC8C, LRRFIP1, LRSAM1, LSR, LTA, LY6G6C, LY86, LYPD3, MAD1L1, MAD2L1BP, MAGEB18, MAGI1, MAN2A1, MAN2B1, MAP3K10, MAP3K14, MAP4, MAP9, MAPK1, MAPK10, MAPK11, MAPK12, MAPK13, MAPK14, MAPK3, MAPK8, MAPK9, MAPKAPK3, MAPKAPK5, MAPKBP1, MAT1A, MATCAP1, MAX, MBD4, MBD6, MC1R, MCC, MCM2, MCM5, MCM7, MDC1, MDM2, MDM4, MED1, MED17, MED23, MEF2A, MEOX1, METTL25B, MFAP3, MGAT5, MGMT, MICU3, MIDEAS, MIF, MITF, MKI67, MLLT6, MMAB, MMP13, MMP14, MMP2, MMP9, MNAT1, MNDA, MPHOSPH6, MRPS18B, MRRF, MSANTD2, MSH2, MSL3, MSRB3, MST1, MSX1, MTA1, MTA2, MTSS1, MUC2, MXI1, MYB, MYBL1, MYBPC2, MYC, MYD88, MYO10, MZF1, N4BP2L1, NABP2, NAIP, NALF1, NAP1L1, NCF4, NCOA1, NCOA2, NCOA6, NDN, NDRG1, NDST1, NDUFA13, NDUFS2, NDUFS3, NEDD8, NET1, NEUROD2, NFASC, NFAT5, NFATC1, NFATC2, NFATC3, NFATC4, NFE2, NFE2L1, NFIA, NFIB, NFIC, NFKB1, NFKB2, NFKBIA, NFYA, NFYB, NGB, NHLH1, NHLH2, NHS, NIBAN3, NID1, NINJ1, NINJ2, NINL, NKX2-2, NKX3-1, NLRC4, NLRX1, NME1, NMI, NMT1, NMT2, NOL3, NOP16, NOS1AP, NOS2, NOS3, NOTCH1, NOXO1, NPM1, NPRL2, NQO1, NR0B2, NR1H2, NR1I3, NR2F2, NR3C1, NR4A1, NRCAM, NRIP1, NSUN5, NTHL1, NTN1, NUCLEOLIN, NUDT11, NUDT18, NUFIP2, NUP188, OBSL1, OLIG2, OR10V1, OR1A1, OR2A12, OR4D2, OR4F15, OR5A2, OR5M11, OR8U1, OR8U8, OTOA, OTOP2, OVCA2, OXR1, P2RX1, P2RX2, P2RX3, P2RX4, P2RX5, P2RX6, P2RX7, P3H1, PAFAH1B3, PAGR1, PAK3, PAQR4, PARP1, PATZ1, PAX2, PAX3, PAX5, PAX6, PAX8, PBK, PBXIP1, PCBP1, PCBP4, PCCB, PCDH12, PCDHA1, PCDHA10, PCDHA12, PCDHA13, PCDHA2, PCDHA4, PCDHA5, PCDHA6, PCDHA7, PCDHA8, PCNA, PDE11A, PDK4, PDRG1, PDZD4, PDZRN3, PEAK1, PEG3, PERP, PEX14, PFN1, PHB1, PHF1, PHF8, PHLDA3, PI4KA, PIAS1, PIAS2, PIAS3, PIAS4, PIDD1, PIK3CA, PIMREG, PIN1, PIN4, PIP4K2B, PITPNC1, PKD1, PKN1, PLAGL1, PLCD4, PLCL2, PLEC, PLEKHG1, PLEKHG5, PLK1, PLK2, PLK3, PLPP6, PLPPR1, PMAIP1, PML, PNKD, PNMA2, PNMA3, PNP, POLA1, POLA2, POLD1, POLR3GL, POU2F1, POU2F3, POU3F1, POU3F2, POU3F3, POU4F3, POU5F1, PPA1, PPARA, PPARG, PPARGC1A, PPFIBP2, PPM1D, PPP1CA, PPP1CC, PPP1R13B, PPP1R13L, PPP1R37, PPP1R3F, PPP1R7, PPP2CA, PPP2R2B, PPP2R5A, PPP4R3A, PRAMEF12, PRDM1, PRDM16, PRDX5, PREB, PRG3, PRIM1, PRKAB1, PRKACB, PRKCA, PRKDC, PRKRA, PRMT1, PRODH, PROSER3, PRPF19, PRPF40B, PRPF6, PRR5L, PRRT3, PRRX1, PRRX2, PSCA, PSEN1, PSKH1, PSMB6, PSMB8, PSMC5, PSMD11, PSME3, PTBP1, PTEN, PTGS1, PTGS2, PTHLH, PTK2, PTK2B, PTP4A3, PTPA, PTPN13, PTPN22, PTPRG, PTTG1, PXDC1, PYGM, RAB11FIP3, RAB24, RAB3IL1, RAB4A, RABGAP1L, RAD51, RAD51B, RARA, RARB, RARG, RASSF2, RASSF3, RB1, RC3H1, RCHY1, REL, RELA, RELB, REST, REV1, REXO2, RGS7BP, RHOA, RIC1, RIPK1, RNASEH1, RNF128, RNF167, RNF208, RNF31, RPA1, RPA2, RPN2, RPRM, RPS15, RPS19, RPS6KA1, RRM2, RRM2B, RSBN1, RUNX1, RXRA, RXRB, RXRG, S100A2, S100A4, S100A6, S100A8, S100A9, S100B, S1PR1, SACK1H, SALL3, SAMD10, SAP130, SART1, SAT1, SBF2, SCAF8, SCAMP1, SCAMP4, SCIMP, SCN2B, SCRIB, SCRN2, SEC24C, SELPLG, SEMA3F, SENP8, SERPINB12, SERPINB5, SERPINB9, SERPINE1, SERTAD1, SESN1, SESN2, SESN3, SETD7, SF1, SFN, SFRP4, SGSM2, SH3KBP1, SH3PXD2A, SHC1, SHISA5, SIAH1, SIN3A, SIRT1, SIVA1, SIX6, SKA2, SKI, SKIC8, SKIL, SLC16A11, SLC19A1, SLC25A33, SLC25A39, SLC2A9, SLC38A5, SLC39A14, SLC43A1, SLC4A2, SLITRK2, SLMAP, SMAD1, SMAD2, SMAD3, SMAD4, SMARCA4, SMARCB1, SMARCD1, SMN1, SMO, SMPD1, SMPD2, SMPD3, SMS, SMURF1, SMURF2, SMYD2, SNAP91, SNRPN, SNW1, SOAT2, SOCS2, SOX10, SOX14, SOX4, SP1, SP3, SPAG7, SPAG8, SPI1, SPIB, SPON2, SPRYD4, SREBF1, SREBF2, SRF, SRGAP2B, SRP68, SSNA1, SSRP1, SSTR2, SSTR3, STARD8, STAT1, STAT2, STAT3, STAT5A, STAT5B, STAT6, STEAP3, STIM1, STK11, STK4, STK40, STMN1, STOML1, STOML2, STUB1, STX5, SUB1, SULT1E1, SUMO1, SUMO2, SUMO3, SUZ12, SYK, SYNE3, SYTL1, SYVN1, TAAR2, TADA3, TAF1A, TAF1B, TAF1C, TAF5, TAF9, TAF9B, TAFA3, TBC1D4, TBP, TBXAS1, TCEAL3, TCEAL6, TCF12, TCF3, TCF7L1, TDG, TEC, TEF, TENT4A, TEP1, TERT, TET3, TFAP2A, TFAP2C, TFAP4, TFDP1, TFRC, TGFA, TGFB1, TGIF1, TGM1, THAP8, THBS1, THRA, THRB, THRSP, TIAM1, TIGD6, TIMP3, TINAGL1, TK1, TK2, TLE4, TLN1, TMEM238, TMEM88, TMEM95, TMUB1, TNF, TNFRSF10A, TNFRSF10B, TNFSF10, TNFSF13B, TNNT3, TNRC6A, TOP1, TOP2A, TOP2B, TOPAZ1, TOPORS, TP53, TP53BP1, TP53BP2, TP53I11, TP53I3, TP53INP1, TP53RK, TP53TG5, TP63, TP73, TPSD1, TRAF2, TRAF4, TRAK1, TRERF1, TRIAP1, TRIM22, TRIM24, TRIM26, TRIM33, TSC2, TSG101, TSHZ3, TSR3, TTC7B, TTLL4, TUBA4A, TUBB, TUBG2, TUG1, TYMS, TYR, TYRO3, TYRP1, UBB, UBE2A, UBE2I, UBE2K, UBE2L3, UBE2O, UBE3A, UBR4, UBTF, UNC5A, UNC5B, UQCC5, USF1, USF2, USP19, USP27X, USP4, USP7, UTF1, UTP15, VAV1, VCAN, VEGFA, VIPR1, VPS72, VRK1, VSX2, WDFY2, WDR33, WHR1, WHRN, WNK2, WNT3, WRN, WSB2, WT1, WWC2, WWOX, WWP1, XIAP, XPC, XRCC5, XRCC6, YBX1, YIF1A, YIPF2, YPEL2, YTHDF2, YWHAG, YWHAZ, ZBTB16, ZBTB17, ZBTB18, ZBTB20, ZBTB21, ZBTB3, ZBTB4, ZBTB9, ZC3HAV1L, ZCCHC10, ZCCHC14, ZCCHC2, ZEB1, ZFAND6, ZFP91, ZFPM1, ZHX1, ZIC4, ZMAT3, ZMYND11, ZNF148, ZNF227, ZNF24, ZNF277, ZNF410, ZNF580, ZNF581, ZNF654, ZNHIT1, ZPR1, ZSCAN2

Column: mmc2.xlsx-BCC-Unnamed_1
Genes (1528): A2M, AARS1, ABCA1, ABCA12, ABCB6, ABCF2, ABCG1, ABHD3, ABLIM1, ACBD3, ACE, ACER3, ACO2, ACOT7, ACP1, ACP2, ACP5, ACTG1, ACTR3B, ACTRT3, ADAMTS10, ADAMTS3, ADAMTSL4, ADAP1, ADARB1, ADAT2, ADCY3, ADCY7, ADCYAP1, ADGRE5, ADGRG6, ADORA2B, ADORA3, ADRA2A, AGAP3, AGO3, AGPAT5, AGTRAP, AHCY, AHDC1, AHNAK, AHR, AHRR, AIF1, AIFM3, AK1, AK4, AKAP1, AKAP12, AKAP13, AKAP5, AKR1C1, AKR1C2, ALDH2, ALG3, ALKAL2, ALKBH2, ALOX5, AMIGO2, AMOTL2, AMPD2, AMT, AMY2A, ANGPT2, ANKRD20A1, ANKRD22, ANKRD28, ANKRD36, ANKRD42, ANO6, ANP32A, ANP32E, ANXA1, ANXA2, ANXA3, APBB1IP, APBB3, APOBR, APOC1, APOC2, APP, AQP10, AQP2, AQP8, ARAP1, ARAP2, ARHGAP29, ARHGAP30, ARHGAP31, ARHGAP33, ARHGDIB, ARHGEF1, ARHGEF28, ARHGEF40, ARHGEF5, ARHGEF6, ARID3B, ARID4A, ARID4B, ARIH1, ARL5B, ARL8A, ARMC10, ARMC6, ARMCX3, ARMH1, ARMH4, ARRB2, ARSA, ASIC3, ASIC4, ASNS, ASRGL1, ATF3, ATG9B, ATOSB, ATP2A2, ATP2A3, ATP2C1, ATP6V0A2, ATP6V0C, AURKB, B2M, B3GALT2, B3GALT6, B3GNT5, B4GAT1, BACC1, BAG3, BBLN, BBS7, BCAS2, BCL2A1, BCOR, BDKRB2, BHLHE40, BIK, BIRC3, BMP2, BMP2K, BNIP3, BOP1, BRD4, BRF1, BRI3, BSPRY, BST1, BST2, BTD, BTG2, BTG3, BTK, BTN2A2, BZW2, C11orf21, C16orf54, C17orf107, C1QBP, C1orf162, C1orf35, C1orf56, C4orf33, C5orf58, C6orf141, C6orf89, CA12, CACNA1H, CACYBP, CAD, CADPS, CALM3, CAMK2G, CAMKK1, CAMLG, CAMSAP2, CAPG, CAPN2, CAPNS1, CARHSP1, CARMIL2, CASP9, CASS4, CASTOR1, CATSPER1, CATSPERG, CBLC, CBX3, CCDC159, CCDC174, CCDC184, CCDC28B, CCDC86, CCDC88C, CCL22, CCL4L2, CCM2, CCNH, CCNI2, CCNL1, CCT7, CD14, CD1C, CD200, CD24, CD300LF, CD302, CD37, CD59, CD69, CD72, CD81, CD83, CD84, CD9, CD99, CDADC1, CDC14A, CDC37, CDC42EP1, CDC42EP3, CDC42SE1, CDC50B, CDH13, CDIN1, CDK11B, CDK12, CDK15, CDK3, CDK5RAP3, CDKN1B, CDKN2D, CEACAM1, CELF2, CEP131, CERKL, CFAP45, CGAS, CHAC1, CHCHD10, CHD1, CHKA, CHM, CHORDC1, CHRNA7, CHRNE, CHST1, CHST11, CHST12, CIAO3, CIC, CIITA, CIMAP1B, CIRBP, CIRSR, CISD1, CITED2, CKS1B, CKS2, CLCN3, CLDN1, CLDN12, CLDN4, CLEC12A, CLEC4A, CLK1, CLNK, CLU, CLYBL, CMA1, CMBL, CMPK2, CNKSR3, CNN2, CNOT9, CNRIP1, COA4, COA6, COA7, COG2, COL13A1, COL18A1, COL9A2, COLGALT1, COMMD6, COPZ2, COTL1, COXFA4L2, CPA3, CPEB1, CPNE2, CPNE5, CPQ, CREB5, CSE1L, CSF1, CSF2RB, CSF3, CSK, CSRP2, CST3, CTNNBL1, CTPS1, CTRC, CTSG, CTSL, CTSW, CXADR, CXCL16, CXXC5, CYBA, CYBB, CYBRD1, CYLD, CYP1A1, CYP27B1, CYP3A5, CYP4F22, CYP7B1, CYREN, CYTH3, CYTH4, CYTL1, DACH1, DARS2, DBI, DBP, DBT, DCAF15, DCD, DCLRE1B, DCTPP1, DDO, DDX10, DDX20, DEAF1, DEDD2, DENND1B, DENND3, DEPTOR, DGKH, DHFR, DHRS3, DHX36, DIO2, DLC1, DMKN, DMXL2, DNAJA1, DNAJA3, DNAJA4, DNAJB1, DNAJB2, DNAJB4, DNAJB6, DNASE1L3, DOCK11, DOK2, DPAGT1, DPEP2, DPH2, DPM3, DSC1, DSC2, DSC3, DSG1, DTL, DTNBP1, DUOX2, DUOXA2, DUSP1, DUSP10, DUSP4, DUSP8, DYNLL2, DYNLT4, DYNLT5, EBNA1BP2, ECEL1, ECHDC2, ECSIT, ECT2, EDN1, EEF1AKMT4, EEF1AKMT4-ECE2, EEF2K, EEF2KMT, EFCAB11, EFCAB8, EFHC2, EFHD2, EGFR, EGR1, EGR4, EHD2, EIF2S1, ELF1, ELF3, ELL2, EMC10, EMD, EMID1, EMILIN2, ENDOD1, ENG, ENO1, ENPP2, ENPP3, EOLA1, EPHA5, ERAP2, ERN1, ERP27, ESRP1, ESYT2, ETAA1, ETFB, ETV6, ETV7, EXO1, EXOC2, EXOSC2, FADS2, FAM110A, FAM110B, FAM110C, FAM177A1, FAM219A, FAM53C, FAR2, FARS2, FBLN1, FBLN2, FBP1, FBXO34, FCER1A, FCER1G, FCGRT, FDX1, FDXR, FEZ1, FGF2, FGFRL1, FHL1, FHL2, FHL3, FHOD1, FILIP1L, FKBP5, FKBP8, FMC1, FMNL1, FMNL3, FOS, FOSB, FOSL2, FOXJ1, FOXM1, FPR3, FRMD6, FXR1, FXYD1, FYB1, FYRD1, G6PD, GADD45B, GADD45G, GALNT3, GALNT6, GAPDH, GAR1, GATA2, GBE1, GCHFR, GCLM, GDF15, GEMIN5, GFPT2, GFRA3, GGTA1, GHRL, GINS2, GJB2, GJB5, GLIPR2, GLIS3, GLO1, GLTP, GMFG, GMPR, GNA13, GNA14, GNAQ, GNG12, GPATCH4, GPBP1, GPC1, GPCPD1, GPD1L, GPI, GPR141, GPR35, GPR37L1, GPR63, GPRC5A, GPSM3, GRAP2, GRB7, GRHL1, GRHL3, GRIN3B, GRINA, GRK2, GRK5, GRPEL2, GSAP, GSDMC, GSE1, GSN, GSTM2, GTPBP2, GZMB, GZMH, H1-10, H1-3, H2AC12, H2AC18, H2AC19, H2AC20, H2AC8, H2AZ2, H2BC4, H2BC8, H3-3B, H3-5, HAAO, HACD3, HAPLN3, HAVCR2, HCAR3, HCST, HDAC10, HDAC5, HDAC7, HDGFL3, HDHD3, HDHD5, HDIP1, HEG1, HEPHL1, HERC1, HERC3, HERC4, HES4, HGH1, HILPDA, HINT1, HIPK1, HLA-B, HLA-C, HLA-DMA, HLA-DMB, HLA-F, HMGB1, HMOX1, HNRNPD, HOMER2, HOOK1, HOPX, HOXB4, HPSE2, HS3ST1, HSD17B12, HSF1, HSP90AA1, HSP90AB1, HSPA1A, HSPA1B, HSPA1L, HSPA4L, HSPA6, HSPB1, HSPD1, HSPE1, HSPE1-MOB4, HSPG2, HSPH1, HYAL3, IARS1, IBA57, ICAM1, IDNK, IDS, IDUA, IER2, IER5, IFFO2, IFI16, IFI27, IFI27L1, IFI35, IFI6, IFIH1, IFITM1, IFITM10, IFITM2, IFNGR2, IFRD2, IGFBP3, IGSF6, IKZF3, IL18BP, IL1A, IL33, IL36R, IL5RA, IL6, IMPA2, ING2, INKA1, INTS7, INTS9, IPO4, IPO5, IRF1, IRF2BP2, IRF6, ISG15, ISOC2, ITGA10, ITGA2, ITGA2B, ITGA5, ITGAM, ITGB2, ITGB7, ITGB8, ITM2C, ITPR2, ITPRIPL1, ITSN1, IVL, JAGN1, JAKMIP2, JAZF1, JMJD6, JOSD1, JPH4, JUN, JUNB, JUND, KAZN, KCNE5, KCNG2, KCNH2, KCNK1, KCNK3, KCNMB3, KCNMB4, KCNN1, KDM2A, KDSR, KIAA1217, KIAA1549, KIF21A, KLF2, KLF5, KLF6, KLHL21, KLHL6, KLK10, KLK11, KLK7, KMT2E, KMT5C, KRT17, KRT2, KRT23, KRT6B, KRT7, KRTDAP, KYAT1, LACTB2, LAIR1, LAPTM5, LARS2, LASP1NB, LAT2, LBR, LCMT2, LCP2, LDB2, LDHA, LDLRAD2, LEPR, LETM2, LFNG, LGALS12, LGALS2, LGALS7B, LGALS9, LHPP, LIF, LILRA2, LIMA1, LIMD2, LIMK2, LIMS1, LIMS3, LIMS4, LIN9, LINC02210-CRHR1, LMCD1, LMNA, LMO2, LMO4, LOC102724428, LRCH1, LRMDA, LRPPRC, LRRC14, LRRFIP1, LSMEM2, LST1, LTB, LTC4S, LXN, LY6E, LY6K, LYL1, LYPD3, MACO1, MAEA, MAFF, MAGOH, MAK, MAL2, MANBA, MAOA, MAOB, MAP1LC3A, MAP3K1, MAP3K13, MAP4K1, MAPK12, MAPK6, MAPRE1, MARS2, MAS1L, MAST4, MATN2, MB21D2, MBOAT1, MBOAT7, MC1R, MCTP1, MDK, MED6, MEDAG, METAP1, METRNL, METTL21A, METTL8, MGA, MGAT3, MICB, MID1IP1, MIDEAS, MIER1, MIIP, MIPEP, MLLT11, MME, MMP10, MMP12, MMP24OS, MMP3, MOB3B, MOB4, MOCOS, MOCS1, MORC4, MPIG6B, MPND, MPP3, MPZL2, MPZL3, MREG, MRI1, MRM1, MROH1, MROH7, MRPL12, MRPL15, MRPL36, MRPL4, MRPL46, MRPL55, MRPS11, MRPS35, MRTO4, MS4A2, MS4A3, MS4A6A, MSC, MSRA, MSRB2, MSRB3, MT1E, MT1G, MT1X, MT2A, MTA1, MTHFR, MX2, MXI1, MXRA8, MYADM, MYB, MYEOV, MYL11, MYO15B, MYO19, MYO1B, MYO1G, MYO5C, MYRIP, NAALAD2, NACA2, NANP, NAP1L5, NAT10, NBEA, NBEAL2, NCF1, NDEL1, NDST2, NECTIN2, NEDD4L, NEDD9, NEK6, NEO1, NFATC1, NFATC2, NFE2, NFE2L2, NFIA, NFKB1, NFKBIA, NFKBID, NFKBIE, NFKBIZ, NHP2, NHSL3, NIBAN2, NINJ1, NKG7, NKRF, NLRC5, NLRP1, NME1, NME8, NMT2, NOB1, NOD2, NOL10, NOLC1, NOP16, NOS3, NOTCH2NLA, NOTCH2NLB, NOTCH2NLC, NPC2, NQO1, NR2C2AP, NR2F2, NR4A1, NR4A2, NR4A3, NRARP, NRBP2, NSMCE1, NT5C3B, NT5DC2, NT5E, NTM, NTRK1, NUCB1, NUDT14, NUP205, NUP35, OAZ2, OGA, OLFM1, OR10V1, OR2A4, OR2A7, OSGEPL1, OSMR, OTULIN, OXER1, P2RX1, P2RX7, P2RY14, PABIR2, PAFAH1B1, PAICS, PAM, PAQR3, PAQR5, PAQR8, PARVB, PARVG, PATJ, PBX2, PBX4, PCBD1, PCBP4, PCCB, PCK2, PCLAF, PDCD11, PDCD2, PDCD2L, PDE6G, PDE7A, PDF, PDLIM3, PDLIM7, PDXK, PDZD8, PER1, PER2, PER3, PERP, PEX5, PGAM1, PGAM5, PGAP3, PGBD2, PGGHG, PHACTR1, PHB1, PHF20, PHF5A, PHLDB2, PHTF1, PI16, PIGA, PIGF, PIGN, PIGU, PIGW, PIK3AP1, PIK3IP1, PIM2, PIP4K2A, PITRM1, PLA2G2C, PLA2G6, PLAAT5, PLAT, PLAU, PLAUR, PLCB2, PLD3, PLEKHA1, PLEKHF2, PLK3, PLOD3, PLS1, PLS3, PLVAP, PLXNC1, PMS1, PNLIPRP3, PNMA2, PNPT1, POF1B, POFUT2, POGLUT1, POLR1B, POLR1F, POLR3F, POLR3GL, POMGNT2, POR, POU2F1, POU2F2, PPA1, PPAT, PPDPF, PPFIBP1, PPIA, PPIG, PPIL1, PPIL4, PPP1R13L, PPP1R15A, PPP1R15B, PPP1R2, PPP1R3C, PPP1R9B, PPP3CB, PREP, PRIM2, PRKCA, PRKCD, PRKD2, PRKD3, PRMT7, PRMT9, PROCR, PRORP, PROX2, PRPF40B, PRPS1, PRR13, PRR14, PRR7, PRRG1, PRRG4, PRSS3, PRSS8, PSAT1, PSKH1, PSMB10, PSMB8, PSMB9, PSME1, PSME4, PSTPIP2, PTDSS2, PTGDR, PTGER4, PTGES3, PTGES3L, PTGIR, PTPN12, PTPN13, PTPN6, PTPRJ, PTPRN2, PTRHD1, PUDP, PUS10, PUS7, PVR, PYCARD, PYGL, PZP, QNG1, QPCT, QPRT, RAB11B, RAB11FIP5, RAB21, RAB23, RAB27B, RAB30, RAB32, RAB33A, RAB37, RAB3A, RAB3D, RAB44, RABGAP1, RAD23B, RAD54L, RAI1, RALGAPA1, RALGDS, RANBP2, RAP1A, RAP1GAP2, RAPGEF2, RAPGEF5, RAPH1, RARA, RARRES1, RASA1, RASGEF1B, RASGRP2, RASGRP4, RASSF3, RASSF8, RBFOX3, RBM19, RBM25, RBM3, RBM39, RBM47, RBMS1, RBPMS, RCAN1, RCAN3, RCC1, RCL1, RD3, RDH13, RDX, REL, RELT, RET, RFTN2, RFX2, RFX3, RGCC, RGL3, RGMB, RGPD3, RGPD4, RGPD5, RGPD6, RGPD8, RGS1, RGS10, RGS13, RGS3, RGS5, RHBDF2, RHEX, RHOB, RHOBTB3, RHOF, RHOH, RHOJ, RHOU, RIDA, RILPL2, RIN3, RIPK2, RLIM, RMI2, RMND5B, RNF121, RNF144A, RNF145, RNF166, RNF19A, ROBO3, RORA, RP2, RPGR, RPP25, RPP40, RPS6KA2, RPUSD4, RRAD, RRP1B, RRP9, RSAD2, RSRC2, S100A14, S100A16, S100A2, S100A9, S100B, S1PR1, S1PR4, SACK1A, SACK1B, SACK1G, SAMD14, SAMSN1, SAP25, SASH3, SAT1, SBSN, SCARF1, SCLY, SCUBE1, SCUBE3, SDC4, SDE2, SDR16C5, SDS, SELENBP1, SELENOK, SELENON, SELL, SEMA3B, SEMA4A, SEMA4C, SEMA7A, SEPTIN10, SEPTIN6, SEPTIN7, SEPTIN8, SEPTIN9, SERP2, SERPINB2, SERPINB3, SERPINB5, SERPINB7, SERPINB9, SERPINF1, SERPINH1, SFN, SFXN4, SGPP2, SH2D5, SH3BGRL, SH3GLB2, SH3TC1, SH3YL1, SHISA2, SHQ1, SIGIRR, SIK2, SIK3, SIRPA, SKAP1, SKI, SKIL, SLC12A7, SLC12A8, SLC16A9, SLC18A2, SLC25A12, SLC25A13, SLC25A25, SLC25A27, SLC26A11, SLC26A2, SLC27A2, SLC27A4, SLC2A1, SLC2A14, SLC2A3, SLC35A2, SLC35B4, SLC35F2, SLC35F6, SLC36A4, SLC38A11, SLC38A5, SLC38A6, SLC38A7, SLC38A9, SLC39A6, SLC39A9, SLC45A3, SLC46A1, SLC4A11, SLC4A7, SLC5A1, SLC5A6, SLC66A2, SLC7A1, SLCO3A1, SLFN5, SLITRK6, SMAD7, SMAP2, SMARCD3, SMCHD1, SMIM10, SMPD1, SMTN, SMYD3, SNCA, SNN, SNX10, SNX19, SOCS1, SORD, SOWAHC, SOX4, SPAG16, SPAG4, SPATA13, SPI1, SPIN4, SPOUT1, SPP1, SPRR1A, SPTSSA, SRA1, SREBF1, SRM, SRPRB, SSR4, SSTR2, ST3GAL5, ST3GAL6, STAB1, STAP1, STAP2, STARD10, STARD8, STAT1, STEAP4, STING1, STK17B, STRBP, STRIP2, STX11, STX1A, STX3, SULT2B1, SUMO3, SUMO4, SUPT6H, SV2C, SVIP, SVOPL, SWAP70, SYAP1, SYF2, SYNE2, SYNE3, TACSTD2, TAGAP, TAL1, TAMALIN, TANC1, TANK, TARBP1, TBC1D10C, TBC1D2, TBPL1, TCAF2, TCEAL3, TCEAL9, TDG, TEF, TENM1, TENT5A, TESPA1, TFDP2, TGIF2, THOC5, THY1, TIGD7, TIGIT, TIMM22, TIMM50, TIMP3, TIPIN, TJP1, TKT, TLDC2, TM4SF1, TMC4, TMC8, TMCC3, TMEM108, TMEM119, TMEM120B, TMEM132E, TMEM150A, TMEM176B, TMEM177, TMEM18, TMEM185B, TMEM38B, TMEM40, TMEM45A, TMEM45B, TMEM54, TMEM79, TMIGD3, TMSB10, TMX2, TMX4, TNFAIP2, TNFAIP3, TNFRSF1A, TNFRSF21, TNFRSF9, TNFSF10, TNFSF12, TNFSF14, TNIP1, TOMM40, TOP2A, TOX, TP53BP2, TP53INP1, TPSAB1, TPSB2, TPSD1, TPSG1, TRAF6, TRAP1, TRAPPC1, TRAPPC6A, TRDMT1, TRIM27, TRIM69, TRMT61A, TRPS1, TRPV3, TSC22D1, TSC22D2, TSC22D3, TSEN15, TSEN2, TSPAN32, TSPYL1, TSPYL2, TSR1, TSTD1, TTC27, TTC39B, TUBA1A, TUBA1C, TUBA4A, TUBA8, TUBB, TUBB4B, TWNK, TXNRD1, TYROBP, UBA7, UBB, UBE2B, UBE2E3, UBE2J2, UBIAD1, UBXN10, UCK2, UCP2, UNC5B, UQCC5, UQCRH, URB1, USF2, USP15, USP31, USP42, USPL1, UTP20, UTP25, VAMP5, VANGL1, VASH1, VASH2, VAV3, VCF2, VEGFB, VIL1, VIM, VMO1, VPS13A, VPS37B, VSIR, VWA1, VWC2, WAS, WBP1, WDR12, WDR19, WDR24, WDR26, WDR3, WDR45B, WDR5, WDTC1, WEE1, WFS1, WHAMM, WIPF1, WNK3, WWTR1, XAF1, YAF2, YAP1, YLPM1, YTHDC1, ZBTB10, ZBTB16, ZBTB18, ZBTB32, ZBTB4, ZBTB48, ZC3H12A, ZC3HAV1, ZCCHC4, ZDHHC16, ZDHHC9, ZFAND2A, ZFAND5, ZMIZ2, ZNF106, ZNF112, ZNF169, ZNF175, ZNF185, ZNF189, ZNF221, ZNF226, ZNF229, ZNF234, ZNF267, ZNF268, ZNF285, ZNF311, ZNF385C, ZNF391, ZNF404, ZNF414, ZNF433, ZNF468, ZNF470, ZNF501, ZNF502, ZNF521, ZNF543, ZNF551, ZNF568, ZNF573, ZNF578, ZNF605, ZNF609, ZNF664, ZNF71, ZNF74, ZNF749, ZNF75A, ZNF777, ZNF784, ZNF787, ZNF821, ZNF835, ZRSR2, ZSWIM4, ZSWIM6
